Paper: PMC11003868
Gene lists read by software from the paper's tables and supplementary files (Rummagene). Names were converted to human gene symbols, whatever the organism studied; row order is not kept.

Column: 41590_2024_1778_MOESM1_ESM.pdf-8-Unnamed_1
Genes (101): ACTN4, ADA, ADAM23, ADGRE2, AGER, AGRN, AGRP, ALDH3A1, AMBN, AMN, ANGPT1, ANGPTL2, ANGPTL4, ANXA11, AOC1, ARHGEF12, ARNT, ARTN, ATP5IF1, AXIN1, B4GALT1, BACH1, BANK1, BCL2L11, BCR, BID, BSG, BTN2A1, BTN3A2, C1QA, CASP2, CCL11, CCL13, CCL17, CCL20, CCL21, CCL22, CCL23, CCL24, CCL25, CCL26, CCL28, CCL3, CCL4, CCL7, CCN2, CD160, CD200, CD200R1, CD22, CD244, CD276, CD4, CD40, CD40LG, CD48, CD58, CD6, CD70, CD79B, CD83, CD84, CDON, CDSN, CEACAM21, CEP164, CHRDL1, CKAP4, CLEC4A, CLEC4C, CLEC4D, CLEC4G, CLEC7A, CLIP2, CLSTN2, CNTNAP2, COL9A1, COLEC12, CRELD2, CRHBP, CRIM1, CRKL, CRLF1, CSF1, CSF3, CST7, CTRC, CTSC, CTSO, CXADR, CXCL1, CXCL10, CXCL12, CXCL14, CXCL17, CXCL3, CXCL6, CXCL8, CXCL9, DAG1, DAPP1

Column: 41590_2024_1778_MOESM1_ESM.pdf-9-Unnamed_1
Genes (102): DBNL, DECR1, DFFA, DGKZ, DNAJA2, DNER, DNPH1, DPP10, EDAR, EGF, EGLN1, EIF4G1, EIF5A, ENAH, ENPP5, ENPP7, EPCAM, EPHA1, EPO, ERBB3, ESM1, F2R, FABP1, FABP9, FASLG, FCAR, FCRL2, FCRL3, FCRL6, FGF19, FGF2, FGF5, FIS1, FKBP1B, FLT3LG, FOXO1, FST, FSTL3, FXYD5, GAL, GALNT3, GBP2, GLOD4, GMPR, GOPC, GZMA, GZMB, HCLS1, HEXIM1, HGF, HLA-DRA, HLA-E, HPCAL1, HSD11B1, HSPA1A, ICA1, ICAM4, IDS, IFNG, IFNGR1, IFNLR1, IKBKG, IL10, IL10RA, IL10RB, IL11, IL12B, IL12RB1, IL13, IL15, IL15RA, IL16, IL17A, IL17C, IL17D, IL17F, IL17RB, IL18, IL18R1, IL1A, IL1B, IL1R2, IL1RN, IL2, IL20, IL20RA, IL22RA1, IL24, IL2RB, IL32, IL33, IL36R, IL3RA, IL4, IL4R, IL5, IL5RA, IL6, IL7, IRAK1, IRAK4, ISM1

Column: 41590_2024_1778_MOESM1_ESM.pdf-10-Unnamed_1
Genes (91): ITGA11, ITGA6, ITGB6, ITM2A, JCHAIN, JUN, KLRB1, KLRD1, KRT19, KYNU, LAIR1, LAMA4, LAMP3, LAP3, LAT, LGALS4, LGALS9, LGMN, LHPP, LIFR, LILRB4, LRRN1, LSP1, LTA, LTBR, LTO1, LY6D, LY75, LY9, MANF, MAP2K6, MAPK9, MATN2, MEGF10, MEPE, MERTK, METAP1D, MGLL, MGMT, MILR1, MLN, MMP1, MMP10, MPIG6B, MVK, MYO9B, MZB1, NBN, NCF2, NCK2, NCLN, NCR1, NELL2, NFASC, NFATC1, NFATC3, NME3, NPPC, NRTN, NT5C3A, NTF3, NUB1, NUDC, OMD, OSCAR, OSM, PADI2, PAPPA, PARP1, PCDH1, PDGFB, PDLIM7, PGF, PIK3AP1, PKLR, PLA2G4A, PLAUR, PLXNA4, PNLIPRP2, PNPT1, PON3, PPP1R9B, PRDX3, PRDX5, PREB, PRELP, PRKAB1, PRKCQ, PROK1, PRSS8, PSIP1

Column: 41590_2024_1778_MOESM1_ESM.pdf-11-Unnamed_1
Genes (72): PSMG3, PSPN, PTH1R, PTPN6, PTPRM, PTX3, RAB37, RAB6A, RABGAP1L, REG4, RGS8, ROBO1, SAMD9L, SCG3, SCGB1A1, SCGB3A2, SCGN, SCRN1, SELPLG, SERPINB8, SH2D1A, SHMT1, SIGLEC1, SIGLEC10, SIRPB1, SIT1, SKAP2, SLAMF1, SLAMF7, SLC39A5, SMOC2, SMPDL3A, SPINK4, SPINT2, SPON1, SPRY2, SRPK2, STX8, SULT2A1, TANK, TBC1D5, TFF2, TGFA, TGFB1, TIMP3, TLR3, TNF, TNFAIP8, TNFRSF11A, TNFRSF11B, TNFRSF13B, TNFRSF13C, TNFRSF14, TNFRSF4, TNFSF10, TNFSF11, TNFSF12, TNFSF13, TPP1, TPSAB1, TPT1, TRAF2, TREM2, TRIM21, TRIM5, VASH1, VEGFA, VEGFD, WAS, WFIKKN2, WNT9A, YTHDF3
